Paper: PMC2443715
Source: Rummagene, which extracts columns of genes from supplementary tables. Genes are given as human symbols even where the study used another organism, and not in the table's order.

Column: 1471-2148-8-176-S1.xls-Sheet1-Unnamed_4; 1471-2148-8-176-S3.xls-Sheet1-Unnamed_4
Caption: in the human genome and suggested that this family may include approximately 700–800 genes [7,**1**]  Additional File 1Supplementary Table 1. Catalog of human C2H2-ZNF genes. The table lists the comprehensive catalogue of the 718 C2H2-ZNF genes in the human genome (21 pages)  Click here for file
Genes (589): ZXDA, ZNF354A, ZBTB7B, ZSCAN18, ZNF622, ZNF562, ZNF182, ZNF286A, ZNF680, ZSCAN20, ZNF534, ZKSCAN4, PATZ1, ZNF436, ZIC1, ZNF701, ZNF135, ZNF552, ZNF34, ZSCAN1, ZBTB7A, ZNF787, ZNF711, ZNF584, ZNF516, ZNF487, ZFP64, ZNF441, ZNF485, ZNF284, ZBTB34, ZNF41, ZNF417, ZKSCAN5, ZNF396, ZNF223, ZNF768, ZNF239, ZNF567, KLF2, ZNF420, NOAZFP, ZNF638, ZNF136, ZNF580, ZKSCAN7, ZNF207, TSHZ3, ZNF300, ZBTB10, ZNF148, ZNF616, IKZF5, BCL6, ZNF365, ZFHX2, ZNF346, ZNF416, ZNF607, ZNF529, ZBTB45, ZNF501, ZNF80, ZIM3, ZNF568, ZNF544, REST, ZNF560, ZNF445, SCAPER, ZNF630, ZNF814, ZNF48, ZNF786, ZNF532, ZNF695, ZNF488, ZNF660, ZNF618, ZHX1, ZBTB9, ZNF177, ZNF224, ZNF677, ZNF22, ZNF319, ZNF138, ZNF395, ZNF510, ZNF169, ZNF662, ZNF317, ZIC3, ZNF268, ZFP37, ZNF33B, ZSCAN5A, ZNF490, ZNF71, ZNF385B, ZNF226, ZKSCAN1, ZNF813, ZNF337, KLF5, ZBTB14, ZNF665, ZNF320, ZNF107, ZNF709, ZNF593, ZNF699, ZNF569, ZNF263, ZNF543, ZNF266, ZNF471, ZBTB20, ZNF197, ZNF484, ZNF772, ZNF597, ZNF211, ZNF165, ZNF628, ZFP1, ZNF724, ZNF573, KLF10, GLI3, PLAG1, BTBD1, KLF8, ZNF541, ZNF274, PRDM2, ZNF652, ZFY, ZNF783, ZNF443, ZNF273, ZNF691, BTBD2, ZNF180, IKZF2, ZNF551, ZKSCAN2, ZNF749, ZNF620, ZNF624, ZNF264, PEG3, ZHX2, ZNF483, ZNF174, ZSCAN31, GLI1, ZNF280A, IKZF1, CTCFL, ZNF774, ZNF571, SCRT2, ZNF44, ZFHX4, ZNF414, ZNF184, ZNF100, ZIM2, ZNF235, KLF15, ZNF75A, ZNF425, ZNF627, ZNF12, ZNF575, ZNF879, ZNF473, ZNF696, ZNF74, ZNF546, ZNF561, ZNF2, ZNF613, ZNF254, ZNF81, ZNF90, ZNF747, ZNF496, ZNF287, ZNF688, ZNF644, ZNF586, ZNF592, PLAGL2, ZNF705B, ZNF32, ZSCAN32, ZNF429, ZFP57, ZNF782, ZNF101, ZNF33A, ZNF311, ZNF653, ZNF500, ZNF354B, ZNF629, ZNF467, ZNF18, BCL11A, ZNF350, ZNF283, KLF13, ZNF550, ZNF596, ZNF557, ZNF517, ZNF8, ZBTB32, ZNF491, GLI4, ZNF160, ZNF681, ZNF581, FEZF1, ZNF236, ZFP2, ZNF619, ZFP30, ZNF383, ZFP69, ZBTB2, ZNF679, ZNF141, ZNF585B, ZNF683, ZNF674, ZFX, ZNF217, ZNF296, ZIC5, ZNF713, ZNF366, ZNF454, ZIC4, ZNF26, ZNF572, ZNF708, ZNF433, ZBTB18, ZNF19, ZNF76, ZNF280B, ZNF623, ZSCAN25, ZNF132, ZNF521, ZIC2, ZNF805, ZNF649, ZNF426, ZNF789, ZNF248, ZNF506, ZKSCAN8, ZBTB48, ZNF585A, HIC2, ZNF625, ZNF189, ZNF514, ZNF462, ZNF470, ZNF35, ZNF440, ZBTB21, ZNF37A, ZNF16, ZNF714, SALL2, SCAND1, ZNF526, ZNF367, ZNF24, ZNF574, ZNF230, ZNF548, ZNF512, ZFAT, ZNF594, ZNF45, ZNF253, SCAND3, ZNF281, ZNF408, ZNF763, ZNF77, ZNF70, ZNF212, ZSCAN2, ZSCAN21, ZNF766, ZNF410, ZNF507, ZNF556, ZNF423, KLF3, ZNF57, ZNF609, ZNF415, ZNF595, ZNF524, ZBTB33, ZNF676, ZNF610, ZNF335, DZIP1, ZNF394, ZNF439, ZNF85, ZNF117, ZNF707, ZBTB17, ZSCAN22, ZNF615, ZNF451, ZNF654, ZNF480, ZNF260, KLF1, ZNF69, ZNF155, ZNF202, ZNF587, ZNF347, ZMAT3, ZNF430, ZSCAN26, ZSCAN9, ZBTB16, ZNF518A, ZNF221, ZNF486, ZNF570, ZFP62, ZNF385A, ZNF84, ZFPM2, ZNF214, ZNF219, ZNF304, ZNF23, GFI1, ZBTB4, ZNF555, ZNF99, EGR4, ZNF20, ZNF333, ZNF114, ZNF398, KLF17, ZSCAN12, BCL11B, ZSCAN29, ZNF582, ZFP82, ZBTB11, ZNF461, MZF1, ZNF275, ZNF112, ZNF30, ZFP91, ZNF776, ZNF658, ZXDB, ZNF43, SALL4, ZNF446, ZNF407, ZNF133, GLIS3, ZNF146, ZNF576, FIZ1, ZBTB25, ZNF823, ZBTB5, ZNF716, ZNF589, ZNF302, ZNF322, ZBTB46, ZBTB6, ZNF605, ZNF668, SALL3, ZNF282, ZNF667, ZNF777, ZNF678, ZNF705D, ZNF354C, ZNF670, ZNF578, ZNF525, ZNF621, ZNF345, ZNF765, ZNF343, ZNF358, ZNF208, ZNF513, ZNF558, ZNF257, ZNF791, ZNF655, ZNF785, ZBTB8A, KLF6, ZNF83, ZSCAN10, ZNF3, ZNF181, ZNF646, ZNF648, ZNF519, ZNF205, ZNF404, GZF1, ZNF25, ZFP14, ZNF835, ZNF780B, ZNF124, ZNF511, ZNF639, ZNF577, NAT14, ZNF503, ZNF79, ZNF599, ZSCAN16, ZNF175, ZFPM1, VEZF1, ZNF684, ZNF227, ZNF121, ZNF449, ZBTB37, ZNF331, ZNF689, ZNF502, WIZ, OVOL2, ZNF669, ZNF497, ZNF746, ZNF213, ZNF10, ZNF251, ZBTB35, ZNF93, ZNF664, ZNF773, ZNF705A, KLF16, ZNF469, ZNF583, ZNF384, ZNF527, ZNF536, ZNF808, ZIK1, ZNF626, ZNF154, ZBTB43, ZNF397, ZNF566, ZNF444, ZFP3, ZNF140, ZNF92, ZNF142, ZNF682, ZBTB47, KLF7, GLIS1, ZNF799, ZNF492, EGR1, IKZF3, KLF11, GGNBP2, ZBTB1, ZNF341, ZNF540, GLIS2, ZNF816, ZNF75D, ZNF215, ZFP69B, PRDM15, ZNF479, ZNF565, ZNF528, ZNF563, ZBTB49, ZNF28, ZNF675, ZNF285, ZNF564, ZNF671, ZNF611, ZNF292, ZNF418, ZBTB3, ZNF460, IKZF4, ZNF784, ZNF442, ZNF256, ZNF579, ZNF672, ZNF324, ZNF493, ZNF419, ZNF559, GLI2, ZNF329, BNC1, ZNF222, ZNF157, TRPS1, ZNF700, ZNF692, ZNF710, ZNF318, ZBTB22, ZNF614, ZNF66, ZFR2, ZNF600, ZNF233, ZNF641, ZNF91, ZNF7, SNAI1, ZNF761, ZNF324B, ZNF764, ZSCAN4, FEZF2, ZNF232, ZFP28, ZNF134, ZNF250, ZBTB41, KLF4, ZBTB24, ZNF382, ZNF200, ZNF717, KLF12, ZBTB26, ZNF549, ZNF598, ZBTB12, ZNF267, ZNF143, ZNF334, ZNF195, ZNF276, ZNF431, ZNF234, ZFR, ZKSCAN3, ZNF530, ZNF875, ZNF554, ZNF606, ZNF277, ZFP41, ZNF468, ZNF432, ZNF225
